Paper: PMC11628615
Source: Rummagene, which extracts columns of genes from supplementary tables. Genes are given as human symbols even where the study used another organism, and not in the table's order.

Column: 41416_2024_2849_MOESM2_ESM.docx-0-Gene_symbol
Genes (36): ARG1, ATF3, AXIN2, BAMBI, BIRC5, CCND1, CPS1, CYP1A1, CYP27A1, CYP2E1, DKK1, DUSP14, DUSP6, EPCAM, FSCN1, GLS2, GLUL, HDAC2, HES1, IL10, LECT2, LEF1, LGR5, MYC, NKD1, NOTUM, OAT, PRC1, REG3A, RHBG, RNF43, SLC13A3, SOX9, STK11, TBX3, TGFA
